Gene lists read by software from the paper's tables and supplementary files (Rummagene). Names were converted to human gene symbols, whatever the organism studied; row order is not kept.

Genes (37): ACO2, ADAT3, ALS2, AMPD2, APTX, B4GALNT1, CAPN1, CLCN1, CNTNAP1, DNAJC6, GAMT, GPT2, KCNQ2, KIF11, LCA5, MCOLN1, MECP2, MFN2, MTMR2, NT5C2, NTRK1, PAX7, PEX1, POLR3A, PRICKLE1, PRKN, PRX, SCAPER, SEPSECS, SGCG, SGSH, SLC25A15, SPG11, SYNJ1, TMCO1, TSEN54, WWOX
Column: 41431_2020_609_MOESM1_ESM.xlsx-variant_details-Gene
Caption: recessive, X-linked are specified for each pathogenic/likely pathogenic variant in Table 1 and Table **S1**  supplementary Table 1

Genes (5): MCOLN1, MFN2, SEPSECS, SYNJ1, TSEN54
Column: 41431_2020_Article_609.nxml--Gene
Caption: Twenty-three families were not aware of any consanguinity in their family history. In total 10**2**  Overview of identified new candidate variants in established disease genesMCOLN1MFN2SEPSECSSYNJ1TSEN54

Paper: PMC7382450
